Paper: PMC11634087
Gene lists read by software from the paper's tables and supplementary files (Rummagene). Names were converted to human gene symbols, whatever the organism studied; row order is not kept.

Column: po-8-e2400274.nxml-TABLE_2-Primary_Specimen; po-8-e2400274.nxml-TABLE_3-Gene
Genes (5): ZEB1 SMAD4 VIM CDH1 CDH2

Column: po-8-e2400274.nxml-TABLE_4-Primary_Tumor_High_Gene_Level
Genes (9): TWIST1 SNAI1 ZEB2 PTEN ZEB1 VIM KRT18 CDH1 SNAI2
